Paper: PMC7453562
Source: Rummagene, which extracts columns of genes from supplementary tables. Genes are given as human symbols even where the study used another organism, and not in the table's order.

Column: 12929_2020_683_MOESM7_ESM.xlsx-normale-node1
Caption: (number of links per node) and the color depends on the p-value (Additional data **7**)  Additional file 7: Additional data 7
Genes (36): CCL1, CCL11, CCL13, CCL15, CCL17, CCL19, CCL2, CCL20, CCL21, CCL22, CCL23, CCL24, CCL25, CCL26, CCL27, CCL3, CCL7, CCL8, CSF2, CXCL1, CXCL10, CXCL11, CXCL12, CXCL13, CXCL16, CXCL2, CXCL5, CXCL6, CXCL8, CXCL9, IFNG, IL10, IL15, IL16, IL2, IL6

Column: 12929_2020_683_MOESM7_ESM.xlsx-normale-node2
Caption: (number of links per node) and the color depends on the p-value (Additional data **7**)  Additional file 7: Additional data 7
Genes (36): CCL1, CCL11, CCL13, CCL17, CCL19, CCL2, CCL20, CCL21, CCL22, CCL24, CCL25, CCL26, CCL27, CCL7, CCL8, CSF2, CX3CL1, CXCL1, CXCL10, CXCL11, CXCL12, CXCL13, CXCL16, CXCL2, CXCL5, CXCL6, CXCL8, CXCL9, IFNG, IL10, IL15, IL16, IL2, IL6, MIF, TGFB1

Column: 12929_2020_683_MOESM7_ESM.xlsx-enrichment-node1
Caption: (number of links per node) and the color depends on the p-value (Additional data **7**)  Additional file 7: Additional data 7
Genes (65): CCL1, CCL11, CCL13, CCL15, CCL17, CCL19, CCL2, CCL20, CCL21, CCL22, CCL23, CCL24, CCL25, CCL26, CCL27, CCL3, CCL7, CCL8, CCR2, CCR3, CCR7, CCR9, CSF2, CSF2RA, CSF2RB, CTLA4, CX3CR1, CXCL1, CXCL10, CXCL11, CXCL12, CXCL13, CXCL16, CXCL2, CXCL5, CXCL6, CXCL8, CXCL9, CXCR2, CXCR3, CXCR4, EGFR, FOXP3, IFNG, IFNGR1, IL10, IL10RA, IL15, IL15RA, IL16, IL1B, IL2, IL2RA, IL2RG, IL4, IL6, IL6R, IL6ST, JAK1, JAK2, NFATC2, STAT3, TGFBR1, TGFBR2, TNF

Column: 12929_2020_683_MOESM7_ESM.xlsx-enrichment-node2
Caption: (number of links per node) and the color depends on the p-value (Additional data **7**)  Additional file 7: Additional data 7
Genes (65): CCL1, CCL11, CCL13, CCL17, CCL19, CCL2, CCL20, CCL21, CCL22, CCL24, CCL25, CCL26, CCL27, CCL7, CCL8, CCR2, CCR3, CCR7, CCR9, CSF2, CSF2RA, CSF2RB, CTLA4, CX3CL1, CX3CR1, CXCL1, CXCL10, CXCL11, CXCL12, CXCL13, CXCL16, CXCL2, CXCL5, CXCL6, CXCL8, CXCL9, CXCR2, CXCR3, CXCR4, EGFR, FOXP3, IFNG, IFNGR1, IL10, IL10RA, IL15, IL16, IL1B, IL2, IL2RA, IL2RB, IL2RG, IL4, IL6, IL6R, IL6ST, JAK1, JAK2, MIF, NFATC2, STAT3, TGFB1, TGFBR1, TGFBR2, TNF

Column: 12929_2020_683_MOESM7_ESM.xlsx-GENES-IL2RA
Caption: (number of links per node) and the color depends on the p-value (Additional data **7**)  Additional file 7: Additional data 7
Genes (64): CCL1, CCL11, CCL13, CCL15, CCL17, CCL19, CCL2, CCL20, CCL21, CCL22, CCL23, CCL24, CCL25, CCL26, CCL27, CCL3, CCL7, CCL8, CCR2, CCR3, CCR7, CCR9, CSF2, CSF2RA, CSF2RB, CTLA4, CX3CR1, CXCL1, CXCL10, CXCL11, CXCL12, CXCL13, CXCL16, CXCL2, CXCL5, CXCL6, CXCL8, CXCL9, CXCR2, CXCR3, CXCR4, EGFR, FOXP3, IFNG, IFNGR1, IL10, IL10RA, IL15, IL15RA, IL16, IL1B, IL2, IL2RG, IL4, IL6, IL6R, IL6ST, JAK1, JAK2, NFATC2, STAT3, TGFBR1, TGFBR2, TNF
